Source: Rummagene, which extracts columns of genes from supplementary tables. Genes are given as human symbols even where the study used another organism, and not in the table's order.

Genes (8): CD163, CD86, CXCL8, GNA15, JAK1, MRC1, STAT3, TET3
Column: ADVS-9999-e76860-s001.docx-3-Antibodies; ADVS-13-e76860-s001.docx-3-Antibodies

Paper: PMC13423485
